Paper: PMC12660243
Source: Rummagene, which extracts columns of genes from supplementary tables. Genes are given as human symbols even where the study used another organism, and not in the table's order.

Column: frph-07-1720994.nxml-Table_1-Gene
Genes (11): ABCB11, ABCC2, ACE, AGT, CLOCK, CYP17A1, CYP2C19, ESR1, ESR2, FKBP5, GCH1

Column: frph-07-1720994.nxml-Table_2-Gene_protein
Genes (9): ACE, AGT, CLOCK, CYP17A1, CYP2C19, ESR1, ESR2, FKBP5, GCH1
